Paper: PMC5710937
Gene lists read by software from the paper's tables and supplementary files (Rummagene). Names were converted to human gene symbols, whatever the organism studied; row order is not kept.

Column: oncotarget-08-91459-s002.xlsx-SUPP1-Supplementary_Table_1_Sequence_alignment_of_the_binding_site_residues
Caption: on the SMO crystal structural and multi-sequence alignment of the GPCR class-F family (see **Supplementary Tables 1**)
Genes (10): FZD1 FZD10 FZD2 FZD3 FZD4 FZD5 FZD6 FZD8 FZD9 SMO
